Paper: PMC12279703
Source: Rummagene, which extracts columns of genes from supplementary tables. Genes are given as human symbols even where the study used another organism, and not in the table's order.

Column: fnut-12-1614114.nxml-Table_2-Name
Genes (8): AIF1L, ENPP3, GABRG1, GLYAT, IL1R1, PCK1, TNC, TUBA1C
